Paper: PMC2711050
Source: Rummagene, which extracts columns of genes from supplementary tables. Genes are given as human symbols even where the study used another organism, and not in the table's order.

Column: 1472-6769-9-5.nxml--Gene_symbol
Caption: 28 rat or mouse proteins that are common targets for multiple reactive metabolites (Table **4**)  Summary of interacting partner analysis for human orthologs of 28 rat or mouse proteins commonly targeted by multiple different reactive metabolites aALBALDH2ARG1CA3ENO1FABP1PDIA3GSTM1GSTM2HSPA5HSPA8IDH1P4HBPEBP1PGK1TPM3TTRTXNSELENBP1PDIA6ERP29AKR1C4DDTEPHX1FAHGAMTHRSP12UPB1
Genes (28): FAH, HSPA8, CA3, RIDA, GAMT, PEBP1, UPB1, ERP29, TPM3, ARG1, PDIA6, P4HB, SELENBP1, EPHX1, TTR, ENO1, IDH1, ALDH2, FABP1, GSTM2, PDIA3, PGK1, TXN, DDT, HSPA5, ALB, GSTM1, AKR1C4
